Paper: PMC2811579
Gene lists read by software from the paper's tables and supplementary files (Rummagene). Names were converted to human gene symbols, whatever the organism studied; row order is not kept.

Column: v1.xml-Table_2-ProteinSymbol
Genes (7): KLKB1 INHBB INHBE F2 PLG INHBC CPB2

Column: v1.xml-Table_3-Unnamed_0
Genes (9): MASP2 CPN2 MASP1 CPN1 CNDP1 ADAMDEC1 CPB2 CTSD HGFAC
